Source: Rummagene, which extracts columns of genes from supplementary tables. Genes are given as human symbols even where the study used another organism, and not in the table's order.

Genes (8): MMP2, MMP9, COL1A1, ELN, HPRT1, ACTA2, COL3A1, YWHAZ
Column: mt2c00691.nxml--target_gene
Caption: using the delta–delta Ct method.25 Primer sequences for the target genes are listed in **Table 1**  Primer SequencesaCOL1A1COL3A1ELNMMP2MMP9ACTA2HPRT1YWHAZ

Paper: PMC9682484
